Source: Rummagene, which extracts columns of genes from supplementary tables. Genes are given as human symbols even where the study used another organism, and not in the table's order.

Genes (72): ALK, ARID1A, ARID1B, ARID2, ATM, AXIN2, B2M, BAP1, BRAF, BRCA1, BRCA2, BRIP1, CDKN2A, CSMD1, DNMT3A, EGFR, ELF4, ERBB2, ERBB4, FANCA, FANCC, FANCE, FANCI, FANCL, FGFR1, FGFR2, FGFR3, FGFR4, FLT3, FLT4, FOXP1, GNAS, GRIN2A, IDH2, JAK1, JAK2, JAK3, KDR, KIT, MALT1, MECOM, MET, MITF, MLH1, MSH2, MSH3, MSH6, MTOR, NF1, NOTCH2, NRAS, NTRK1, PDGFRA, PDGFRB, PIK3CA, PIK3R1, PIK3R2, PIK3R4, PMS2, POLD1, POLE, PPP6C, PTEN, RAD51C, RET, ROS1, RYR1, STK31, TP53, TRRAP, TSC1, TSC2
Column: CAS-112-4748-s003.xlsx-Supplementary_Table_S1-Supplementary_Table_S1_Genes_included_in_targeted_sequencing_analysis
Caption: and SureSelect Target Enrichment System (Agilent Technologies). The whole exons of 74 genes (Table **S1**)  Tables S1‐6  Click here for additional data file

Genes (968): A1CF, AAAS, AAR2, AARS2, ABCA13, ABCB5, ABCC9, ABHD1, ACAN, ACAT2, ACE, ACSM2A, ACSM2B, ACTC1, ACVR1C, ADAM28, ADAM7, ADAMTS16, ADCY3, ADD1, ADH4, AGBL1, AGL, AGO3, AHNAK, AHNAK2, ALAD, ALG13, ALOXE3, ALPK2, ALX4, AMER1, AMER3, ANAPC5, ANK3, ANKHD1-EIF4EBP3, ANKRD17, ANKRD18A, ANKRD34B, ANKS1A, ANO4, ANO7, AP2B1, AP2S1, AP3S1, AP5S1, AP5Z1, APLNR, APOBR, APOF, APOL6, AQR, AR, ARFGEF1, ARFGEF2, ARHGAP19, ARHGAP29, ARHGEF11, ARHGEF16, ARHGEF25, ARHGEF38, ARID1B, ARID2, ARK2N, ARMCX1, ASB2, ASH2L, ASPSCR1, ASTN2, ASXL3, ATG4C, ATN1, ATP13A4, ATP1A3, ATP23, ATP6V0D1, ATP8B4, ATP9B, ATXN7, AUTS2, AXIN2, B2M, B4GALNT1, BANK1, BAP1, BARHL2, BCAM, BCAS2, BDNF, BIRC6, BLNK, BMP10, BMP3, BORCS6, BRAF, BRICD5, BRIP1, BSG, BTBD8, BUB1, C19orf18, C1orf226, CA10, CABP2, CACNA1A, CACNA2D2, CAMK1D, CAMSAP1, CARTPT, CASP14, CATSPERB, CAVIN4, CCDC172, CCDC38, CCDC7, CCDC73, CCT8L2, CD163L1, CD1A, CD200R1L, CD209, CD247, CD248, CD96, CDC14A, CDH9, CDK11A, CDKN2A, CDO1, CDX4, CDYL, CEACAM5, CEACAM7, CEBPZ, CELA2B, CELF2, CEP290, CEP63, CEP97, CFAP20, CFAP46, CFAP57, CFAP69, CFH, CFHR4, CFHR5, CGGBP1, CHAT, CHERP, CHGB, CHRM2, CHRM3, CIP2A, CIT, CKAP4, CLASP1, CLCNKB, CLEC2L, CLEC4M, CLGN, CLSPN, CLSTN2, CNGB1, CNOT6L, CNTN1, CNTN3, CNTNAP4, CNTNAP5, CNTRL, COG7, COL12A1, COL17A1, COL19A1, COL27A1, COL2A1, COL5A3, COL6A1, COL6A2, CPLANE1, CRB1, CREB3L2, CREG2, CRISP2, CRP, CRYBG2, CSMD1, CSMD3, CSNK2A1, CSTF2T, CTNNA1, CTNNBL1, CUL9, CWC27, CYP27B1, CYP2A13, CYP2C9, CYP2D6, CYP3A43, CYP3A7-CYP3A51P, CYP4A11, CYP4F2, CYSLTR1, DAAM2, DAB1, DACT2, DAGLA, DAO, DAZAP1, DCLK3, DCSTAMP, DCUN1D4, DCX, DDHD2, DDN, DDR1, DDX39A, DEFB113, DENR, DHX58, DIDO1, DLGAP3, DMD, DMKN, DMRT2, DMRTB1, DNAH11, DNAH3, DNAH6, DNAH7, DNAH9, DNMT3A, DOCK3, DOCK4, DOP1A, DPP6, DRD4, DSG3, DSG4, DSPP, DST, DTHD1, DZIP3, E2F4, EBF2, EBF4, EDEM2, EFCAB12, EHD2, EIF3A, EIF4A3, EIF5B, ELAPOR2, ELF4, ELFN1, ELN, EMC2, ENTREP3, EOMES, EP400, EPC1, EPHA1, EPHA6, EPPK1, ERBB4, ERC2, ERCC3, ERGIC2, ERICH3, ERVV-2, EWSR1, EZH1, F5, F8, FABP6, FADD, FAM110B, FAM114A1, FAM120B, FAM124B, FAM133A, FAM135B, FAM13A, FAM186A, FAM47B, FAM47C, FANCA, FANCE, FASLG, FBN1, FBXO32, FBXO33, FBXO47, FBXW9, FCGBP, FER1L6, FES, FFAR1, FGF12, FGF3, FGF6, FGR, FHAD1, FIBIN, FLG, FLRT2, FLVCR2, FMNL3, FMO5, FOXL1, FOXP1, FOXP2, FOXRED1, FPGT-TNNI3K, FRAS1, FREM2, FRMD7, FUT4, GABPB2, GALNT13, GALR2, GART, GBP1, GCNA, GET4, GIMAP1, GIPC3, GJA8, GJD2, GLIS2, GNAS, GNB1, GOLGA4, GPATCH2L, GPBP1, GPR179, GPR20, GPR50, GPR78, GPRC6A, GRAMD4, GRIA3, GRIN2A, GRIN3A, GRPR, GSTK1, H1-2, H1-8, H2BC9, HACL2, HDAC1, HDAC3, HECW1, HELB, HEPH, HLA-A, HLA-DRB5, HMCN1, HMGCLL1, HMGCS2, HPN, HS3ST2, HSPA1L, HTR2C, HTRA3, HYDIN, IFIH1, IFNA7, IGFN1, IGLL1, IGSF1, IL18R1, IL1B, IL27RA, IL40, IQGAP1, IRGC, IRS1, IRX4, ITGAL, ITGB8, ITIH1, ITPR1, ITPR2, ITSN1, JAK1, JAK3, JMJD4, JMY, JPH1, KANSL1, KAT6B, KCMF1, KCNA10, KCNH2, KCNIP3, KCNJ16, KCNQ2, KCTD1, KCTD16, KDM4B, KDM5C, KDR, KIF12, KIF21B, KIF2C, KIF4B, KIF5A, KIN, KIR2DL1, KIT, KLF3, KLF4, KLHL10, KLHL24, KLHL26, KLHL31, KLHL35, KMT2A, KMT2C, KMT2E, KRT1, KRT15, KRT5, KRT78, KRT9, KRTAP10-2, KRTAP4-3, KRTAP9-1, LANCL1, LARGE2, LARP7, LCE3D, LDAH, LGALS14, LGI2, LIAT1, LIG1, LILRA1, LILRA2, LILRB1, LIPN, LMNA, LRATD1, LRFN5, LRIG2, LRP1B, LRRC45, LRRN2, LRTM3, LYNX1, LYRM1, LYST, LZTR1, MACC1, MACF1, MAGEB16, MAGEB18, MAGEC1, MAGI1, MALT1, MAP1A, MAP4K1, MAPK1, MAPK1IP1L, MARCHF9, MARK4, MBD3L1, MCC, MCM3, MCM6, MCTP1, MDGA1, MDN1, MECOM, MEGF10, MEGF6, METAP1D, METTL1, METTL27, METTL8, MFAP3, MIOS, MIS18BP1, MITF, MKI67, MKKS, MLYCD, MMUT, MNDA, MOCS1, MOGAT1, MORC1, MPND, MPO, MPP7, MRNIP, MROH9, MRPL22, MSH4, MTREX, MUC12, MUC16, MUC17, MUC2, MUC21, MUC22, MUC4, MUC6, MUC7, MUCL3, MUSK, MXI1, MYCBP2, MYH1, MYH13, MYH15, MYH6, MYL7, MYLK3, MYO10, MYO15A, MYO18B, MYT1L, NAALADL2, NAGPA, NARS2, NBPF1, NBPF10, NCAN, NCOA7, NDC1, NDRG4, NDUFA7, NEFH, NET1, NEUROD2, NEXMIF, NF1, NFASC, NFE2, NHSL3, NIBAN2, NIP7, NIPBL, NKTR, NLRP3, NOA1, NOB1, NOD1, NOP2, NOTCH2, NPHP3, NRAS, NRK, NRXN1, NRXN3, NSMF, NT5C1B-RDH14, NUMA1, NUTM2A, NWD1, NXF3, NYAP2, OBSCN, OCA2, OGFR, OPTC, OR10R2, OR14I1, OR1C1, OR2Z1, OR4C16, OR4D10, OR4M2, OR51G1, OR51S1, OR5P2, OR7G2, OR8B3, OR9A4, OTOGL, OTOL1, OVGP1, P2RX3, PAG1, PAPPA, PCDH1, PCDH19, PCDHA13, PCDHB9, PCK2, PCLO, PCNX1, PCYOX1L, PDE5A, PDE6D, PDE7A, PDZK1IP1, PEG3, PELO, PER2, PHAF1, PHF10, PHLDB3, PIK3CA, PIK3CB, PIK3R2, PKD1L1, PKDREJ, PKLR, PKP2, PLA1A, PLCZ1, PLEC, PLEKHH1, PLEKHM1, PLOD1, PLPPR5, PLSCR5, PLXNB3, PNP, PNPLA6, POM121C, POTEG, POTEH, PPFIA2, PPIE, PPP1R16A, PPP1R1C, PPP1R9B, PPP6R2, PRAG1, PRAMEF12, PRB4, PRDM9, PRG4, PROC, PRODH2, PRRC2B, PRRX1, PRSS23, PRSS48, PSEN1, PSG2, PSG3, PSMD11, PTAFR, PTAR1, PTCHD3, PTEN, PTGER2, PTPN12, PTPRM, PTPRT, QPRT, RAB36, RAB3GAP2, RABIF, RAI14, RAPGEF4, RARG, RBM12, RBMS2, RC3H1, RCL1, RCOR3, RDH12, RELN, REPIN1, REST, RGPD3, RGS22, RGS3, RHCG, RIMBP2, RIMOC1, RIPOR2, RLF, RNASEH2A, RNF138, RNF141, RNF212, RNPEP, ROS1, RP1L1, RPS6KA2, RRP9, RTL1, RUNX1T1, RUNX2, RXRB, RYBP, RYR1, RYR2, SACK1F, SAGE1, SAMD12, SAMD7, SAMD9L, SAP130, SARM1, SBNO1, SCAF1, SCARF2, SCN11A, SCN3A, SCNN1D, SCRIB, SCUBE3, SDC2, SDHA, SDK1, SELENOP, SERP1, SERPINA7, SERPINB11, SERPINB4, SESTD1, SF3B1, SGCE, SGK2, SGMS1, SH2D1A, SH3TC1, SHANK1, SHANK3, SHISA3, SHROOM1, SIGIRR, SIGLEC12, SIGLEC7, SKIC3, SKP2, SLC12A9, SLC20A2, SLC22A9, SLC25A10, SLC25A36, SLC26A3, SLC26A9, SLC27A2, SLC35E1, SLC35G5, SLC38A8, SLC45A1, SLC4A7, SLC4A9, SLC75A1, SLC7A13, SLC8A2, SLCO1C1, SLF1, SLIT2, SLITRK1, SLITRK6, SLX4, SNTB2, SORBS1, SORBS2, SOX6, SP100, SPANXN2, SPATA13, SPATA31C2, SPC25, SPDYE5, SPEG, SPHKAP, SPINK7, SPNS1, SPOCD1, SPPL2A, SPRED1, SPSB3, SPTBN4, SPZ1, SREK1, SSX2IP, ST6GALNAC1, STAB2, STC2, STH, STIL, STOML3, STPG3, STS, STX1B, STXBP5L, SVOPL, SYNE1, SYNE4, SYNPO2L, SYS1, SYT3, TAF4B, TANC2, TAOK2, TARS2, TAS2R8, TBC1D1, TBC1D31, TBX10, TBX15, TBX5, TCF19, TCHH, TDRKH, TEKT3, TENM4, TENT5A, TFB2M, TG, TGOLN2, THBS2, THOC2, THOP1, THSD1, THSD4, TKTL2, TLL1, TLR4, TMC2, TMC5, TMEFF2, TMEM132B, TMEM132C, TMEM70, TMPRSS11B, TMPRSS7, TNIK, TNXB, TOP2A, TOP3B, TP53, TPP1, TPTE, TPTE2, TRANK1, TRIM11, TRIM22, TRIM35, TRIM46, TRIM5, TRIM72, TRIOBP, TROAP, TRPC5, TRRAP, TSHR, TSHZ2, TSHZ3, TSPAN16, TTBK2, TTC34, TTF1, TTL, TTLL3, TTN, TUBB, TUBB4B, TUBD1, TXNDC2, UBA6, UBE2Q2, UBE3B, UBXN11, UGT3A2, UHRF1, UHRF2, ULK4, UNC5B, UPF3B, USHBP1, USP2, USP33, USP35, USP44, USP49, USP8, UTRN, VCX, VDAC3, VGLL3, VILL, VPS13B, VPS13D, VWA3A, WDFY4, WDR33, WDR5B, WDR62, WNK1, WNT3, WSB1, XK, XPO5, YJU2B, ZAN, ZBTB39, ZBTB7C, ZC4H2, ZDHHC1, ZDHHC20, ZFAT, ZFC3H1, ZFHX4, ZFTRAF1, ZKSCAN4, ZMYM6, ZMYND8, ZNF142, ZNF165, ZNF195, ZNF202, ZNF208, ZNF254, ZNF267, ZNF273, ZNF28, ZNF280D, ZNF281, ZNF283, ZNF335, ZNF385A, ZNF429, ZNF43, ZNF430, ZNF443, ZNF479, ZNF491, ZNF493, ZNF496, ZNF536, ZNF582, ZNF595, ZNF626, ZNF648, ZNF667, ZNF675, ZNF676, ZNF678, ZNF679, ZNF680, ZNF681, ZNF695, ZNF700, ZNF703, ZNF708, ZNF709, ZNF714, ZNF721, ZNF727, ZNF729, ZNF732, ZNF735, ZNF761, ZNF789, ZNF813, ZNF814, ZNF844, ZNF845, ZNF846, ZNF85, ZNF850, ZNF880, ZNF91, ZNF92, ZNF99
Column: CAS-112-4748-s003.xlsx-Supplementary_Table_S3-Unnamed_8
Caption: and SureSelect Target Enrichment System (Agilent Technologies). The whole exons of 74 genes (Table **S1**)  Tables S1‐6  Click here for additional data file

Genes (36): ALK, ARID1B, ARID2, ATM, AXIN2, BAP1, BRAF, BRCA1, BRIP1, CSMD1, DNMT3A, EGFR, FANCC, FGFR3, FGFR4, FLT4, FOXP1, GNAS, KDR, KIT, KMT2C, MET, MLH1, MSH2, MSH3, MTOR, NF1, PIK3CA, PIK3R2, POLD1, POLE, RET, ROS1, RYR1, TP53, TRRAP
Column: CAS-112-4748-s003.xlsx-Supplementary_Table_S5-Unnamed_8
Caption: and SureSelect Target Enrichment System (Agilent Technologies). The whole exons of 74 genes (Table **S1**)  Tables S1‐6  Click here for additional data file

Genes (942): AADACL3, AARSD1, AASS, ABCA12, ABCA2, ABCC4, ABCC9, ABHD12B, ABI3BP, ABLIM1, ACAD11, ACADSB, ACSF2, ACSL5, ACTR3B, ACTR3C, ACVR1, ADAM10, ADAM32, ADAM7, ADAMTS19, ADAMTS20, ADAMTSL3, ADCYAP1R1, ADD3, ADGB, ADGRB3, ADGRG6, ADGRL4, ADH7, ADK, AFDN, AGA, AGO2, AGTPBP1, AGXT2, AHNAK, AHNAK2, AKAP13, AKT1, ALG13, ALG6, ALPK1, ALPK2, AMMECR1, ANGPTL2, ANKIB1, ANKRD49, ANKS1A, ANKS1B, ANO5, ANTXR2, AP1G1, AP1G2, APBB1IP, APBB2, APC2, APOB, AQR, ARFGAP2, ARHGAP10, ARHGAP30, ARHGEF15, ARNT, ASXL3, ATAD5, ATG13, ATG3, ATP2B2, ATP6V0D2, ATP6V1C1, ATP8A2, ATXN2, B3GLCT, B4GALT6, BAG6, BAZ2A, BCAS1, BCO2, BCORL1, BDP1, BFAR, BLTP1, BMP5, BMPR2, BNIP1, BPHL, BRAP, BRD2, BRD8, BROX, BRPF1, BTBD7, C1R, C20orf96, C6orf132, C8A, C8orf76, C9, C9orf153, CACNA1E, CACNA1G, CADPS2, CALD1, CAMKMT, CAMSAP2, CAPN6, CARF, CARMIL1, CARS1, CASC3, CASP5, CATSPER2, CATSPERB, CATSPERE, CBL, CCDC107, CCDC13, CCDC148, CCDC158, CCDC38, CCDC40, CCDC77, CCDC91, CCL20, CCNI, CCSER2, CCT6A, CD1C, CD1E, CD209, CD226, CD5L, CDC6, CDC7, CDH17, CDH2, CDH7, CDK12, CDK17, CDK8, CDKAL1, CDON, CEP350, CEP43, CEP70, CFAP61, CFHR5, CHAF1B, CHD1, CHD1L, CHD3, CHD7, CHMP4A, CHORDC1, CIC, CIP2A, CLEC4C, CLEC4M, CLIP1, CLSPN, CNGB3, CNOT1, CNOT10, CNOT12, CNOT2, CNRIP1, CNTLN, CNTN5, CNTN6, CNTNAP4, COG5, COL11A1, COL12A1, COL13A1, COL19A1, COL20A1, COL24A1, COL4A3, COL4A4, COL9A1, COPA, COPG2, COQ3, CORIN, CORO1B, COX7A2, CPE, CPEB3, CPED1, CPS1, CR1, CSMD3, CST5, CSTF2T, CT55, CTNND1, CTPS1, CUX1, CWF19L2, CWH43, CYP20A1, CYP2C18, CYP4A11, CYP7B1, CYTIP, DACH1, DAPK1, DAPK2, DARS2, DAW1, DBX2, DCN, DCUN1D2, DDIT4L, DDX31, DDX42, DDX60L, DENND2A, DEPTOR, DGAT2, DGKH, DHCR24, DHX40, DIAPH2, DICER1, DIS3, DLG2, DLGAP4, DLGAP5, DMKN, DMP1, DMXL2, DNA2, DNAAF4, DNAH10, DNAH11, DNAH12, DNAH14, DNAH5, DNAI2, DNAI3, DNAJC13, DNASE2B, DNHD1, DNMT3A, DOCK10, DOCK4, DOCK5, DOCK8, DPP4, DPP6, DPP8, DPY19L2, DSC1, DSP, DSPP, DST, DTL, DTNBP1, DUSP19, DYNC1I1, DYTN, ECD, ECPAS, EDN3, EFCAB3, EFHB, EIF2AK1, EIF2AK2, EIF3L, EIF4G3, EIF5B, ELAPOR2, ELOVL5, EML5, ENPEP, ENPP1, ENTPD5, EOLA2, EP300, EPAS1, EPG5, EPHA10, EPHA6, EPHB2, EPRS1, EPS8, EPSTI1, ERAP2, ERBB3, ERBB4, ERC2, ERMARD, ERMP1, ESAM, ESCO2, ESYT1, ESYT3, ETV7, EXD2, EXOC1, EXOC6, EXOC8, EYS, EZH2, F5, FAF1, FAM111B, FAM114A1, FAM120A, FAM184A, FAM186A, FAM241A, FAM76A, FANCG, FAS, FAT4, FBN1, FBXL4, FBXO22, FBXO38, FBXO9, FBXW10B, FCAR, FER, FER1L6, FGF12, FICD, FIP1L1, FKBP15, FLRT3, FLT1, FLT3, FMO5, FNBP1, FNDC1, FOXP1, FPR3, FRMD3, FRMD4B, FRY, FSIP1, FSIP2, FUBP3, GABPB1, GABRA4, GABRB1, GALC, GART, GATB, GBE1, GBP3, GCNA, GET4, GFM1, GIMAP7, GIN1, GIPC3, GJA8, GLI3, GLIS3, GOLGA3, GPBP1L1, GPR33, GPR39, GRB10, GRHL1, GRK4, GRM8, GSAP, GTF2F2, GUSB, GZF1, HCFC2, HCN1, HCN4, HDAC2, HDLBP, HEATR1, HEATR4, HEATR6, HECW1, HERC1, HHAT, HIPK1, HIPK3, HLA-A, HMCN1, HMMR, HNRNPA0, HNRNPUL2, HOXA3, HOXD8, HPS5, HSD17B13, HSD17B7, HSPH1, HTATSF1, HTR1D, HTR3D, IBTK, ICOSLG, IDO1, IDS, IFT140, IFT52, IGDCC4, IGFN1, IGSF9, IKZF1, IL12RB1, IL33, IL33R, IMPG2, INTS2, INTS4, INTS7, IQGAP1, IRS1, ITGA2, ITGA4, ITGA6, ITGB6, ITIH2, ITPR2, ITPRIPL2, JARID2, JMJD6, KAZN, KCNB2, KCNH5, KCNH8, KCNK16, KCNU1, KCNV1, KCTD18, KCTD20, KDM6B, KIAA0586, KIF15, KIF17, KIF18A, KIF2C, KIR2DL1, KIZ, KLHL14, KLHL21, KMT2C, KNTC1, KPNA3, KRT10, KRTAP4-1, KSR2, LAMA2, LAMC2, LAMP1, LARS1, LCN1, LDHB, LEPR, LHX8, LIMA1, LMTK3, LNPEP, LNX1, LPCAT2, LPIN1, LRBA, LRGUK, LRP1B, LRRC31, LRRC36, LRRC40, LRRFIP2, LRRIQ1, LRTM3, LSP1, LTAP1, LTN1, LYST, MACROD2, MAGEC1, MAGI3, MALT1, MAN1A1, MAP3K4, MAP3K5, MAP4K5, MAPDA, MARK3, MBD4, MBD5, MCMDC2, MEA1, MECP2, MED13, MED13L, MGA, MGAT5, MGRN1, MICU2, MID1, MINDY3, MIPEP, MMEL1, MNS1, MORC4, MRPL14, MRPL44, MS4A5, MSH2, MSH6, MSX1, MTAP, MTPAP, MUC21, MUC7, MYC, MYCBP2, MYH15, MYH4, MYLK, MYO10, MYO5A, MYO6, NAA30, NAV2, NBEAL1, NCAN, NCAPD3, NCOA2, NCOR1, NEB, NECAB1, NEDD4L, NEFH, NEFL, NEK5, NEK9, NELL2, NEO1, NES, NFE2L2, NFX1, NFXL1, NGLY1, NHLRC3, NLN, NLRP13, NME5, NOL4, NOL8, NPBWR2, NPDC1, NPHP1, NPSR1, NR1H4, NR2C2, NR5A2, NR6A1, NRG2, NSD3, NSUN2, NTRK3, NUF2, NUP214, NUP42, NUP54, NVL, NWD2, OAZ3, ODF2L, OGFRL1, OR10T2, OR13H1, OR4C16, OR4D10, OR4N2, OR52N5, OR7E24, ORC5, OSGIN2, OTOF, OTULIN, OXCT1, PACRGL, PAICS, PAK2, PALD1, PAPOLB, PARD6B, PARVG, PAX6, PBRM1, PCDH17, PCDHGB6, PCGF2, PCLO, PCMT1, PCNT, PCNX1, PCNX4, PCSK1, PCSK5, PDCL3, PDE10A, PDE4D, PDIA5, PDZD2, PEX11A, PFN2, PHF20, PI4KA, PIAS2, PIEZO1, PIK3CA, PIWIL2, PKD1L1, PLB1, PLEKHA3, PLEKHN1, PLPP1, POGZ, POLQ, POLR2B, POTEH, PPFIA2, PPHLN1, PPIC, PPM1B, PPP1R12A, PRAMEF2, PRB4, PRDM1, PRDM5, PRDM9, PRDX4, PRG4, PRKCB, PRKCH, PRLR, PRMT6, PRPF39, PRR11, PRR14L, PRR21, PRRC2C, PRRX1, PRTG, PRUNE2, PRX, PSMC4, PSPC1, PTPN4, PTPRC, PTPRK, PTPRZ1, PUS3, QKI, R3HDM1, RAB28, RAB29, RAB3C, RAD21, RAE1, RAET1G, RALGAPB, RANBP17, RAPGEF5, RAPGEF6, RASAL3, RBL2, RBM17, RBM34, RBM43, RBMXL3, RBPMS, RELN, RFC4, RFTN1, RFX3, RGCC, RIC1, RIGI, RLIM, RMND5A, RND3, RNF145, RNF212, RNF39, ROS1, RP1L1, RPGRIP1L, RPL36A, RPS6KA5, RPS6KC1, RPTN, RRM2, RTKN2, RTN3, RYR1, RYR2, SACK1B, SACM1L, SAR1B, SATB2, SCAF8, SCGB2A1, SCN10A, SCN1A, SCN4A, SCPEP1, SDE2, SEC23IP, SEC24A, SEC24D, SEC63, SELENOO, SELL, SEMA5B, SEMA6D, SEMG1, SENP1, SEPSECS, SERPINA3, SERPINC1, SERTAD4, SFSWAP, SH3RF3, SHANK3, SHC3, SIGMAR1, SIMC1, SKAP2, SLAMF6, SLC12A2, SLC19A2, SLC1A3, SLC25A30, SLC28A3, SLC29A3, SLC2A2, SLC30A8, SLC35G2, SLC36A1, SLC38A11, SLC43A1, SLC44A5, SLC4A7, SLC66A2, SLC66A3, SLC6A15, SLC9C2, SLCO1B1, SMAD5, SMARCA5, SMC1A, SMC5, SMCHD1, SMG7, SMIM20, SNTG1, SNX13, SNX16, SOCS6, SORL1, SOX6, SP100, SPAG17, SPC24, SPC25, SPDL1, SPG11, SPICE1, SPIN1, SQLE, SRGAP1, SRPK1, SRSF4, SRSF9, SSX4, STAG2, STAT2, STRA8, STRBP, SUN1, SUPT16H, SUZ12, SVEP1, SYT16, SYTL2, TAGAP, TAOK3, TARBP1, TASOR2, TAX1BP1, TBC1D21, TBC1D32, TBCK, TC2N, TCEA2, TCERG1, TCF12, TCHH, TCN1, TCP11, TCTN3, TENM2, TGFBR1, TGFBR3, TGOLN2, THAP2, TIAM2, TM9SF3, TMA16, TMBIM4, TMEM125, TMEM150C, TMEM161A, TMEM50A, TMX1, TNIK, TNKS, TNN, TNPO1, TNPO3, TNRC6A, TNXB, TOM1L1, TRAFD1, TRAPPC8, TRAPPC9, TRDN, TRIM15, TRIM25, TRIM5, TRIM51, TRIOBP, TRIP12, TRMT10C, TROAP, TRPM3, TSGA10, TSPAN31, TSPAN32, TSR2, TTC14, TTLL1, TTN, TULP3, TXNDC16, TXNRD3, UAP1, UBAP2, UBE2N, UBE4A, UBQLN4, UCHL3, UCP1, UFL1, UGT2B7, ULBP3, UMODL1, UNC13C, UNC5C, UNC80, UQCC6, USH2A, USP10, USP13, USP24, USP37, USP48, USP54, USP6, USP8, UTP20, VARS1, VAV1, VAV3, VBP1, VCAM1, VIT, VPS13A, VPS13C, VSTM1, VWA3B, WBP11, WBP4, WDR35, WDR41, WDR43, WDR76, WHRN, WRN, WWP1, XPO5, XPO7, YLPM1, ZAN, ZBTB11, ZBTB42, ZC2HC1A, ZC2HC1B, ZCCHC4, ZCCHC8, ZDHHC13, ZFHX4, ZFP64, ZMIZ1, ZMYND11, ZNF195, ZNF208, ZNF217, ZNF233, ZNF28, ZNF383, ZNF43, ZNF431, ZNF441, ZNF460, ZNF492, ZNF493, ZNF521, ZNF529, ZNF556, ZNF629, ZNF709, ZNF727, ZNF732, ZNF737, ZNF770, ZNF780A, ZNF844, ZNF845, ZNF90, ZNF91, ZNF98, ZSWIM2, ZSWIM4, ZYG11B
Column: CAS-112-4748-s003.xlsx-Supplementary_Table_S6-Unnamed_8
Caption: and SureSelect Target Enrichment System (Agilent Technologies). The whole exons of 74 genes (Table **S1**)  Tables S1‐6  Click here for additional data file

Paper: PMC8586661
